Gene lists read by software from the paper's tables and supplementary files (Rummagene). Names were converted to human gene symbols, whatever the organism studied; row order is not kept.

Genes (73): ALOXE3 ACSF2 NR4A1 MAPK14 ZFP36 PAQR3 PEX2 CTSB NF2 BRD7 MTCH1 CAV1 ETV4 BAP1 PPARG ALDH3A2 PPARA LPIN1 MEF2C ATG7 QSOX1 CP KEAP1 PARK7 MTF1 PARP2 POR MAP3K14 MDM4 ATG16L1 SIAH2 GOT1 WIPI1 ADAM23 EGR1 BECN1 ALOX5 MT1G PRDX6 PRKAA2 MAPKAP1 FBXW7 CISD3 CYB5R1 FAR1 JUN EPAS1 PRDX1 HSPA5 CBS AEBP2 KLF2 TSC1 VDAC2 SREBF1 ATF2 PEBP1 DLD IL6 SLC16A1 CHP1 EGFR SLC7A11 MAPK1 AIFM2 CDC25A NOX4 PLIN2 ATF3 ABHD12 WIPI2 RARRES2 AR
Column: medi-103-e39777-s001.xlsx-diff_table_S1-Gene

Paper: PMC11441859
